Paper: PMC9476573
Source: Rummagene, which extracts columns of genes from supplementary tables. Genes are given as human symbols even where the study used another organism, and not in the table's order.

Column: 10020_2022_543_MOESM2_ESM.docx-0-Glycan_peak
Caption: collected from IgG N-glycan quantitative trait loci (IgG N-glycan-QTL) summarized data (Liu et al. **2**)  Additional file 2: Table S1. Description of glycans structures of 24 glycan peaks. Table S6. Mendelian randomization (MR) estimates of IgG glycans with fibrinogen from different MR methods in East Asian population. Table S7. Mendelian randomization (MR) estimates of IgG glycans with CRP from different MR methods in European population
Genes (7): GP9, GP5, GP2, S100A10, GTPBP1, GP6, CD36
